Paper: PMC12900750
Gene lists read by software from the paper's tables and supplementary files (Rummagene). Names were converted to human gene symbols, whatever the organism studied; row order is not kept.

Column: DataSheet1.docx-0-Gene
Genes (8): CSF2, CXCR1, GYPA, HBB, IGF1, IL6, MMP9, SLC4A1
